Paper: PMC7466982
Source: Rummagene, which extracts columns of genes from supplementary tables. Genes are given as human symbols even where the study used another organism, and not in the table's order.

Column: 3321.nxml--Assay_name
Caption: arrest, oxidative stress response, ion transport, cellular calcium regulation, peptide amidation, and neuropeptide processing (**Table 1**)  Top 20 downregulated and 10 upregulated candidate genes from the RNA-seq analysis, and efficiencies for candidate hypoxia stress genes. Genes are presented in order of the significance of the correlation with PC1, which separated normoxia and hypoxia (data are in Table S1). Species abbreviations for efficieny: CK= Chinook salmon (Oncorhynchus tshawytscha), CO= Coho salmon (O. kisutch), CM= Chum salmon (O. keta), PK= Pink salmon (O. gorbuscha), SX= Sockeye salmon (O. nerka), AS= Atlantic salmon (Salmo salar), AC= Artic charr (Salvelinus alpinus), RT= Rainbow trout (O. mykiss), and BT= Bull trout (Salvelinus confluentus)CMAnillinRRM2AURKBRRM1KIF2CNcapd3H2AFVKif15ARHGAP11ARab9ERCC6LTonslCITPCNAClaspinNdc80Lmnb1NCAPG2Kif4SMC4MFHAS1RAMP1PAMFAM214ACalphotinGPX3ECE-2CDKN1BSOX-5ACOT9
Genes (19): KIF2C, CIT, RRM1, RRM2, EEF1AKMT4-ECE2, RAMP1, NCAPG2, PCNA, ARHGAP11A, H2AZ2, SMC4, CDKN1B, ATOSA, ACOT9, ERCC6L, AURKB, PAM, MFHAS1, GPX3
